Gene lists read by software from the paper's tables and supplementary files (Rummagene). Names were converted to human gene symbols, whatever the organism studied; row order is not kept.

Genes (16): AKT1, ATM, BAP1, BRCA1, BRCA2, BRIP1, CCND1, CCND3, CDKN1B, CHEK2, EP300, KMT2C, PALB2, PTEN, RB1, TP53
Column: gku284.nxml--Gene
Caption: DNA repair genes are major contributors to familial breast and ovarian cancer development (Table **1**)  DDR genes associated with breast cancer development, compiled from TCGA and COSMICTP53MLL3BRCA2PTENATMBRCA1AKT1RB1BRIP1CDKN1BCCND3HIST1H2BCCHEK2EP300BAP1CCND1PALB2

Paper: PMC4041457
